Paper: PMC4478469
Gene lists read by software from the paper's tables and supplementary files (Rummagene). Names were converted to human gene symbols, whatever the organism studied; row order is not kept.

Column: srep11522-s1.pdf-130-Unnamed_1
Caption: Supplementary Information
Genes (14): UGP2, ALDH1B1, CYP24A1, NAMPT, ENDOD1, LPCAT2, PDP1, COQ8B, CYP4F11, ODAD3, CYP1B1, SARS2, GSR, SMARCD3
